Gene lists read by software from the paper's tables and supplementary files (Rummagene). Names were converted to human gene symbols, whatever the organism studied; row order is not kept.

Genes (8): NFKB1 CREB1 POU2F1 NR1I3 MSC USF1 JUN SRF
Column: 12864_2018_Article_5148.nxml--Transcription_Factor
Caption: pipeline was assessed on 16 benchmark sequence datasets from Tompa et al. in Table **2**  Sixteen benchmark sequence datasets [27]AP-1c-JunCREBNF-1NF-kappaBSp1USF1POU2F1ABF1GAL04GCN4MCM1CAR1

Paper: PMC6194616
